Gene lists read by software from the paper's tables and supplementary files (Rummagene). Names were converted to human gene symbols, whatever the organism studied; row order is not kept.

Genes (8): SPARC, BGLAP, ZEB2, GAPDH, GATA2, SP7, RUNX2, COL1A1
Column: 41598_2025_Article_24808.nxml-Table_2-Gene

Paper: PMC12634668
